Paper: PMC11502758
Source: Rummagene, which extracts columns of genes from supplementary tables. Genes are given as human symbols even where the study used another organism, and not in the table's order.

Column: 41537_2024_498_MOESM1_ESM.pdf-1-Gene_symbol
Genes (10): CNR1, GAPDH, MAPT, NEFH, NRG1, NRXN1, RELN, SDHA, SYP, UBC

Column: 41537_2024_498_MOESM1_ESM.pdf-10-Suppl_Table_7B_Real_Time_Data
Genes (6): CNR1, MAPT, NEFH, NRG1, RELN, SYP
